Paper: PMC3038849
Gene lists read by software from the paper's tables and supplementary files (Rummagene). Names were converted to human gene symbols, whatever the organism studied; row order is not kept.

Column: pone.0014673.s002.xlsx-Sheet1-Pathogen_Target_Information_from_Dyer_et_al_2008_PLoS_CB_4_2_e32
Caption: where black indicates that genes (rows) are differentially regulated in a given response (columns). **Table S1**  List of genes considered in network inference and response set analysis. Response group analysis, a 1 indicates that the gene was found to be differentially regulated (fold change 1.5) in the specified stimulus.(1.38 MB XLSX)  Click here for additional data file
Genes (413): AAAS ACTN1 AGFG2 AHR AMBP ANTXR2 AP1B1 ARAP1 ARHGEF6 ASCC2 ATF2 ATF3 ATF4 BAG1 BAK1 BAX BCL2 BCL2L11 BCL6 BCLAF1 BLNK BNIP2 BNIP3 BTRC CAD CAMK2B CANX CASKIN2 CASP3 CASP8 CBL CBX5 CCL2 CCL3 CCL4 CCL7 CCNA2 CCND1 CCNE1 CCNT2 CCR1 CCR2 CD2 CD28 CD3E CD4 CD44 CD81 CD83 CDK16 CDK5 CDK7 CDKAL1 CDKN1A CFL1 CLK1 COL3A1 CREBBP CREM CRP CSF2 CSNK2A1 CSNK2A2 CSNK2B CX3CL1 CXADR CXCL10 CXCL12 CXCR3 CXCR4 CYCS DAXX DDX20 E2F1 E2F2 E2F4 EEF1D EGFL7 EGFR EGR1 EGR2 EGR3 EIF2S1 EIF2S2 EIF5B ELL ELOB ELOC EP300 F11 FBLN2 FBLN5 FBP2 FCHSD1 FES FKBP5 FLT1 FMNL1 FOS FOXM1 FUS FYN GCA GOLGA3 GRIPAP1 GSN GTF2A1 GTF2A2 GTF2B GTF2E1 GTF2E2 GTF2F1 GTF2H1 GTF2H2 GTF2I GTF3C5 H1-0 H2AC7 H3-3B HARS2 HBEGF HCFC1 HCK HIC2 HIVEP1 HNRNPA0 HNRNPA3 HNRNPD HNRNPH2 HNRNPK HNRNPL HNRNPR HSPA1B HSPA4 HSPA5 HSPA8 HSPD1 HTATIP2 ICAM1 IFI35 IFI44 IFIH1 IFIT3 IFNB1 IGF1 IKBKB IKBKG IL10 IL10RA IL12A IL12B IL13 IL15 IL1A IL1RN IL2RB IL4 IL6 IL6ST IRF1 IRF3 IRF7 ITGA3 ITGAL ITGAV ITGB5 ITPR1 JUN JUNB KARS1 KAT2A KAT5 KDR KIF22 KPNA1 KPNA2 KPNA3 KPNA4 KPNB1 L3MBTL3 LAMA2 LCK LCP1 LGALS3 LIG4 LMNA LMNB1 LRP1 LY96 LYN MAD2L2 MAGI1 MAN2B1 MAP2K2 MAP3K5 MAPRE1 MBD2 MBP MCM7 MDFI MDM2 MDM4 MED17 MED28 MMP7 MNAT1 MSN MT4 MX1 MYC NAP1L1 NCBP2 NCK1 NCOA2 NCOA3 NDRG1 NECTIN1 NEDD4L NELFA NELFCD NF1 NFKB1 NFKB2 NFKBIB NIPSNAP2 NMT1 NOLC1 NOTCH1 NR4A1 NUCB1 NUCB2 NUP153 NUP155 NUP188 NUP37 NUP42 NUP43 NUP50 NUP54 NUP88 NUP93 NUTF2 OAS2 OPTN PAIP1 PARP1 PARP4 PDCD6IP PDE1A PDE1C PDE2A PDE3B PDE4A PDE4B PDE6G PDE7A PDGFRB PI4KA PIAS1 PIK3CB PIK3CG PIK3R2 PKN1 PLAU PLAUR PLCB1 PLCB2 PLCB3 PLCD1 PLEC PLS3 PML POLA1 POLG POLR2A POLR2B POLR2C POLR2G POM121 POU2F1 PPP1CA PPP1CB PPP1CC PPP2CB PPP2R1A PPP2R1B PPP2R5A PPP2R5D PPP3CB PRKAG2 PRKAR1B PRKAR2A PRKCA PRKCD PRKDC PSMA1 PSMA2 PSMA4 PSMA5 PSMB1 PSMB10 PSMB2 PSMB4 PSMB7 PSMB8 PSMB9 PSMC3 PSMC4 PSMC6 PSMD1 PSMD10 PSMD13 PSMD2 PSMD4 PSMD9 PSME1 PSME2 PTBP2 PTEN PTGES PTPA RAC1 RAD51 RAE1 RAN RARB RASA1 RCBTB1 REL RELB RFC2 RFC3 RFC4 RFC5 RPA1 RPL4 RPS6KA1 SELENOP SERPINE1 SERPINF2 SERTAD1 SGTA SHC1 SIN3A SIPA1L1 SKI SKP1 SKP2 SLC2A1 SMAD4 SMARCA2 SMARCC1 SNRPB SNRPD2 SNRPG SP1 SP100 SRSF2 SRSF6 SRSF7 SSRP1 STAT1 STAT3 STAU1 SUGP1 SUPT5H TAB1 TACSTD2 TAF11 TAF13 TAF9 TARDBP TBR1 TCEA2 TCF3 TGM2 THBS1 THRA TIMP1 TLE5 TLR1 TLR2 TLR4 TLR6 TLR7 TLR9 TNF TNFAIP2 TNFRSF10B TNFRSF1A TNIP1 TPR TRA TRAF1 TRAF4 TSC2 TSN TSPAN17 TYK2 U2AF2 UBC USF1 VCAM1 VIM VRK2 WWP1 XPO1 XRCC1 YWHAE YWHAQ YWHAZ YY1 ZFP36
